Gene lists read by software from the paper's tables and supplementary files (Rummagene). Names were converted to human gene symbols, whatever the organism studied; row order is not kept.

Genes (238): MFHAS1 SYT17 OPTN C17orf75 CHCHD4 HRK PPP3R1 TUBB4B TMEM14B MSN PDCD5 METTL5 TTL BPGM GPX1 RABGGTB MAP4K5 RAB2B LILRB5 CD180 VPS13A RNASE1 SYNE3 LGALS1 GLRX5 PCBD1 TMCC2 IQCE C19orf12 MAP1A BAG1 IARS2 CRAT EEF1A1 ZNF133 STAU1 LSM4 PGM5 SLC38A1 SLC46A3 GATA1 DCAF12 SNCA DCXR IGF2BP2 SPTA1 EIF3D TTC39C AIG1 EHD2 MAP3K7CL S100A10 C6orf120 CITED2 EPB42 KNTC1 ACSL6 KLHL5 TCF3 ITM2A E2F2 EZR EGR1 ST13 PIP4K2A HEATR6 TUBB2A HBM MANF SMAD1 MIF ARL3 AP5M1 SRSF8 LRRC70 NOP58 BTF3 NUP85 ITGB1BP1 ORMDL1 MAN1A1 JAKMIP1 NSUN3 DCAF6 UACA KANK2 TRAF1 HBD MYOM2 SHLD2 MACO1 PDIA4 EIF5A HLA-DQB1 ANK1 MRPL36 SLC4A1 SPARC CD99 NPM3 CXCL5 TENT5C AHSP DNAJC27 IL32 ALAS2 MBNL3 MGST3 SLC25A37 KLC3 TSPAN5 CALR CRELD2 NMNAT3 SLC14A1 FCGBP ANKRD9 OXR1 CCDC7 JAZF1 RARS1 ALDH18A1 SLC7A1 RAP1GAP2 TNS1 OFD1 TMEM14C FBXO7 SLPI KIZ SOX6 WASHC2C CHURC1 SMOX NPIPB15 PBX1 WDSUB1 WWC1 EPB41 ARHGEF17 DNAJB2 ZNF232 DNAJC15 RANBP10 RGCC RHD BCL2L1 PSMF1 FRMD4A CSDE1 FECH NAT14 CC2D1B UCP2 EPHA1 SELENBP1 IKBKB ACP1 CAND2 MYL4 CD40LG TUBA1B TNPO2 PF4V1 POLR1D RNF10 C12orf57 CLEC2D USP12 CPA5 RSL24D1 TRAK2 ANO6 SLC6A8 ATP1A1 CTTN CCDC117 COPS4 SLC25A12 FAM89A TOP1MT TBC1D20 LRRN2 ANXA1 ERAP1 RAPH1 RABGAP1L TFRC SLC31A1 KRT1 PIGC PAGE2B RNF7 TRIM10 LYNX1 SESN3 CTNNAL1 ZBTB43 SHLD1 SRRD REXO2 LMNA RCL1 SDCCAG8 SLC2A1 MXRA7 PLA2G4C YOD1 CTSB SOD1 PRUNE1 TCP11L2 IFT57 FAM20B ERCC6L2 TAL1 CEP41 TUBB3 MAF1 RSU1 MUC20 ABCA5 GAS7 PIK3C2A ITGA2B WNK1 PPOX SSBP2 MTURN CD99L2 RPL32 CLYBL HLA-DPB1 RBPMS2 NOL10 KLF8 RPAIN CCT8
Column: jciinsight-5-140380-s227.xlsx-Supp_Table_4-Unnamed_58
Caption: Supplemental Tables 1-22

Genes (427): ATP6V1B2 NPL FLVCR1 FGD4 PLAGL1 ARPC5 JAG1 SLC22A15 LRRC4 CES1 ATP6V1A ZNF552 SYNE1 CISD1 CXCL8 TMEM260 TMCO6 RCBTB2 MED17 BOLA2 DNAI7 PDHA1 STK10 ZNF333 RALGAPB NCOA3 NINJ1 TRRAP MPZL2 RCSD1 PDE3B NIPBL RNASEL SIGLEC9 RPH3AL MID1IP1 AVIL MAP3K3 SPEN OGFRL1 ELF4 RAB11FIP4 ABCC5 SLA CMTM7 HK2 PPP2R5A PPFIA1 SDHC B2M ZNF516 CEACAM1 GPR141 MSRA CXCL1 GABARAPL1 SAP30L SERPINB6 BAZ2B CGAS CDC50A STX6 PNMA3 SETD5 ADPGK TUFT1 PAK1 CYRIA TPCN2 ALDH3A2 MMP9 UBXN2B RFLNB CREB5 UNKL ARHGAP30 CIDEB MYO5A CKLF IL6R SACK1A SPTLC1 BPI PPP1R12B ANKRD22 TMEM144 STX3 COQ8A TMEM120A NLRP12 TM7SF3 CASP8 ARSB DGKQ RBL2 OSGIN2 CRK ARHGAP9 CCDC125 RALGAPA2 LPAR1 RIT1 VPS13B FBXL13 DPP8 KIAA0319L YIPF4 DHRSX PRPSAP1 SULF2 MAEA OSBP USP10 LYRM7 KIF13A PZP FNBP1 HOXA10 DTX4 IPCEF1 CNBP PGM1 PNMA6A PRRT3 PHF20L1 RBBP4 KDM3B ARF3 KCNJ15 MCTP2 PPP1R11 PHF12 TNS3 GNS CHI3L1 UBE4B ZNF200 S100P BTG1 VCPKMT LMO4 TMEM43 RNF130 AGTRAP KIAA0513 ACKR1 PDK3 GNG2 RAB27A ITGAM ABHD2 METTL21A NUP58 HNRNPM PSMA3 MACROH2A1 DCTN2 NMNAT1 SEC14L1 PLAUR FKBP1A FBXW2 UBXN1 CD93 NAPG CRISPLD2 ZNF438 TM2D1 PPM1D TARDBP ASNSD1 NDST1 PDLIM7 SAMD4B PIGH RASSF2 TRIM66 BTNL3 HEBP2 TAF1D SNX1 RNF41 PPP3CA LAMP2 FBXL20 PTPRE RNF144B DSC2 MTHFSD NRF1 HP SNX11 RIN3 FAM120AOS SHC1 CLIP1 HAL DOK4 LYRM1 SIK3 ADI1 FPR1 SGPL1 CDK5R1 KCTD10 CAMP KANK1 ARPIN TBC1D30 INO80C POLR1G DHTKD1 TOR1A TRIM4 LRMDA TMCC3 KBTBD11 ZNF117 PLEKHG3 WDR48 TPP1 KDM6B ZFYVE16 COX15 UBE2Z POLR2C FYRD1 BCAT1 IST1 RNF114 B3GLCT ERMP1 TMEM63A DEF8 ISL2 ABHD5 DAZAP2 YPEL3 MAP4K4 STRN MRE11 ANKRD13A TNFAIP2 LBR RUBCNL CYP4F3 SMCHD1 IL12RB2 KDM4A FGL2 ORM2 GFM2 CBX4 DNAAF11 TSPAN14 BEST1 PADI4 LTB4R APOL2 LMTK2 NADK ARSG CCNYL1 TACC1 CD300C CALCOCO2 CRIPT RFFL FOSL2 TTYH3 TTF1 ALOX5AP BMX PDK1 SELENOI SREK1IP1 SLCO4C1 OPHN1 NABP1 ACOX1 TLK2 RNF135 TMCC1 TMEM127 DHRS7 KMT5A ITGB2 AGO4 PNKD DNAJC5 ZBTB47 PRELID1 NR2C2 EXT2 ALDH3B1 PHLPP1 ARID3B TRMT2B LATS2 KIF1C DOCK5 CLEC4D TBC1D5 SP100 WSB1 ZNF254 CCDC126 AKT1 ARHGEF7 UGT2B28 MYL12A CCDC127 UBN1 OSBPL2 DELE1 SRPK1 CYREN KMT2C GPR107 SLC71A2 ATP6AP2 ALOX5 ANKDD1A NIN RNF24 TSTD1 YBEY SIVA1 TRAPPC6B NDRG1 KIF1B APMAP STYXL1 CCNJL GPR160 PCNX1 ZNF18 NHS ZNF362 ZDHHC18 FHIP2A ARFGEF1 U2AF1 VPS41 ANKS1A LPAR2 TNRC6B PKNOX1 ITPRIP PAPSS1 CD9 SIPA1L1 TM6SF1 CACNA1D POLB RGS2 SLMAP DVL3 RAB18 SNX19 INPP1 VAMP3 TSPAN16 HTATIP2 BLOC1S2 CTRL ZNF106 CARS2 ZXDC SLCO3A1 CDA TLE4 CPD ST14 LYST BEGAIN WIPF2 SIRPB2 IFT56 MYOM1 PDK4 ORAI2 PANK2 ZMYM5 FAM184B SYTL3 SIN3B CCPG1 MGAM ZFP36L2 BTK APC SLC35A2 IL17RA PRDM2 NUP50 PLXNC1 C2CD2L PTGES PLA2G7 SETD1B SIGLEC5 SPATA20 SLC37A3 MCTP1 IVNS1ABP SKI TGM3 MME MED7 EFCAB14 ARL15 TRANK1 PDXK PTP4A3 FCGR3B BOD1L1 LAMP1 NFIC STX11 ANP32A TRAPPC10 LIN7A MAP2K6 RBP7 MSRB1 IFRD1
Column: jciinsight-5-140380-s227.xlsx-Supp_Table_4-Unnamed_62
Caption: Supplemental Tables 1-22

Genes (12): CTSG RNASE3 OLFM4 LCN2 LTF CEACAM6 CEACAM8 AZU1 ELANE MPO CAMP DEFA4
Column: jciinsight-5-140380-s227.xlsx-Supp_Table_5-Supplemental_Table_5_Gene_Symbols_for_Modules_used_for_Gene_Set_Variation_Analysis
Caption: Supplemental Tables 1-22

Genes (9): MMP25 CTSS OSM CD177 CLC RETN DEFA1 FUT7 CXCR2
Column: jciinsight-5-140380-s227.xlsx-Supp_Table_5-Unnamed_1
Caption: Supplemental Tables 1-22

Genes (16): RIPK1 CASP1 GSDMB NAIP CTSB CASP5 PANX1 P2RX7 AIM2 NLRP1 NLRC4 GSDMD PYCARD NEK7 NOD2 NLRP3
Column: jciinsight-5-140380-s227.xlsx-Supp_Table_5-Unnamed_2
Caption: Supplemental Tables 1-22

Genes (16): CD14 CLEC4E OSCAR SEMA4A CLEC12A CD33 LILRA6 LILRB2 FCGR1A CD300C LILRA5 CD68 CLEC4D SIGLEC1 FCGR3B LILRB3
Column: jciinsight-5-140380-s227.xlsx-Supp_Table_5-Unnamed_5
Caption: Supplemental Tables 1-22

Genes (39): GRN BST1 CXCL1 LILRA5 LILRA6 FUT4 C1R OSCAR CD163 CD68 MRC1 CLEC4E C1QC CD33 CLEC12A LILRB2 IL1B CCL8 CXCL2 CLEC4D CXCR2 C1RL CSF2 C1QA SEMA4A CD300C SIGLEC1 CCL2 THBD IK C1QB IL18RAP FCGR3B MNDA CD14 FCGR1A IL1RN LILRB3 S100A8
Column: jciinsight-5-140380-s227.xlsx-Supp_Table_5-Unnamed_6
Caption: Supplemental Tables 1-22

Genes (17): CXCL10 IL1B CXCL1 C1RL S100A8 CCL2 C1QB IL1RN CCL8 IK C1QA C1QC CXCL2 TNF THBD GRN IL18RAP
Column: jciinsight-5-140380-s227.xlsx-Supp_Table_5-Unnamed_7
Caption: Supplemental Tables 1-22

Genes (120): VEGFA SH3BP5 PIAS4 KMO BIRC3 IL6 GMIP TRAF1 TNFAIP2 NFKBIZ CCL3L1 CTNND2 SOD2 CCL20 FCGR2A SSPN SDC4 MGLL SERPIND1 KITLG PDE4DIP GRK3 GCH1 PTGS2 CDKN3 IL18 TFF1 CCL23 PDPN CD83 BCL2A1 FABP1 EREG F3 ICAM1 NFKB1 CASP10 IL1B RELB ARID3A HHEX EGR2 SLAMF1 MMP19 IL16 MTF1 HP APOL3 CXCL3 IL1A KLF1 G0S2 LGALS3BP NFKBIA WT1 IDO1 CKB CR2 INHBA NELL2 TAP2 CD37 CCL15 AK3 INSIG1 TNF IL1RN CASP1 OAS3 FLNA BHLHE41 GBP1 CXCL2 NFKB2 MSC EGR1 TBX3 MARCKS GJB2 FBXL2 CALD1 AKAP10 AMPD3 HCAR3 STAT4 ACLY ARSL FCER2 PTGES ACSL1 MX1 IKBKG PLAUR SLC30A4 MAP3K4 BHMT EBI3 TYROBP ITGA6 GLS BRCA1 CXCL8 MN1 MRPS15 DAB2 RPGR B4GALT5 SFRP1 TAF15 CYP27B1 EPB41 RPS9 NR3C1 HOMER2 CD38 TNFRSF11A TNFAIP3 GP1BA SPI1 ASAP1
Column: jciinsight-5-140380-s227.xlsx-Supp_Table_5-Unnamed_8
Caption: Supplemental Tables 1-22

Genes (13): HLA-DRB1 HLA-DMA HLA-DMB HLA-DQA1 HLA-DQB2 HLA-DPB1 HLA-DQB1 HLA-DRB3 HLA-DRB4 HLA-DQA2 HLA-DRA HLA-DRB5 HLA-DPA1
Column: jciinsight-5-140380-s227.xlsx-Supp_Table_5-Unnamed_9
Caption: Supplemental Tables 1-22

Genes (19): NCAPG MCM10 PTTG1 NDC80 AURKA CEP55 TYMS BRCA1 E2F3 GINS2 CCNB2 CCNE1 CENPM AURKB ASPM MCM2 CCNB1 MKI67 CDC20
Column: jciinsight-5-140380-s227.xlsx-Supp_Table_5-Unnamed_11
Caption: Supplemental Tables 1-22

Genes (23): HCST RASAL3 GZMK GZMB KLRD1 GZMA CD7 KLRC4 GNLY TIA1 KLRC3 NKG7 CRTAM NKTR CD8A KIR3DL2 KIR2DL3 KIR3DL1 TXK KLRB1 CD2 GZMM CD8B
Column: jciinsight-5-140380-s227.xlsx-Supp_Table_5-Unnamed_13
Caption: Supplemental Tables 1-22

Genes (8): XCR1 CLEC10A CLEC9A CLEC12A CSF1R LY75 IGIP LILRA4
Column: jciinsight-5-140380-s227.xlsx-Supp_Table_5-Unnamed_14
Caption: Supplemental Tables 1-22

Genes (5): SH2D1B KLRF1 NCAM1 NCR1 NCR3
Column: jciinsight-5-140380-s227.xlsx-Supp_Table_5-Unnamed_15
Caption: Supplemental Tables 1-22

Genes (17): CD4 GRAP2 CD226 NCOR2 SH2D1A CD3D CD247 CD28 ETS1 CD8B LEF1 CD8A CD5 CD3E GATA3 CD3G CCR3
Column: jciinsight-5-140380-s227.xlsx-Supp_Table_5-Unnamed_17
Caption: Supplemental Tables 1-22

Genes (8): CD244 CD160 HAVCR2 LAG3 CTLA4 ICOS KLRG1 PDCD1
Column: jciinsight-5-140380-s227.xlsx-Supp_Table_5-Unnamed_18
Caption: Supplemental Tables 1-22

Genes (12): CD69 IL2RB SGK1 GZMB EOMES GZMH PRF1 IFNG ZNF683 TBX21 TFRC TAGAP
Column: jciinsight-5-140380-s227.xlsx-Supp_Table_5-Unnamed_19
Caption: Supplemental Tables 1-22

Genes (17): CD40LG P2RX5 SATB1 FASLG IL17F RELT CREM TNFRSF4 TAGAP KCNN4 TNFRSF9 PRKCQ IL17A IL23R KCNA3 JAKMIP1 RNF125
Column: jciinsight-5-140380-s227.xlsx-Supp_Table_5-Unnamed_20
Caption: Supplemental Tables 1-22

Genes (44): NUCB2 CANX EDEM3 SEC61G TRAM2 ERAP1 ERO1A DERL2 LPGAT1 PPIB CDS2 ERGIC2 SSR3 CHST12 GOLT1B CHST2 SEC24D PDIA4 HYOU1 UGGT1 DNAJC3 PIGK TRAM1 EDEM2 GALNT2 KDELR2 DERL1 HERPUD1 CALU EMC9 BPNT2 LMAN2 CALR MANF IER3IP1 SSR1 MAN1A1 XBP1 POGLUT2 PDIA6 EXT1 MANEA B4GALT3 SPCS3
Column: jciinsight-5-140380-s227.xlsx-Supp_Table_5-Unnamed_21
Caption: Supplemental Tables 1-22

Genes (21): ZNF318 FCRL1 MS4A1 VPREB1 SH3BP5 BANK1 CD19 FCRL2 PLCL2 BLNK BLK PAX5 DAPP1 GON4L FCRLA KLHL6 FCRL3 GPR183 CD22 CD79B CD79A
Column: jciinsight-5-140380-s227.xlsx-Supp_Table_5-Unnamed_22
Caption: Supplemental Tables 1-22

Genes (33): IFI6 IFIT1 MX1 HERC5 EIF2AK2 IFI44L SP100 GBP4 IFI30 IFI35 SAMD9L GBP1 IFIT5 IFI27 RSAD2 IFITM2 OAS2 GBP2 IFI44 OAS3 IFNA1 OAS1 IFITM3 SP110 IFITM1 HERC6 OASL SAMD9 IFIT2 MX2 IFIT3 ISG15 ISG20
Column: jciinsight-5-140380-s227.xlsx-Supp_Table_5-Unnamed_29
Caption: Supplemental Tables 1-22

Genes (11): GYPB EPO NFE2 ZNF367 TSPO2 ICAM4 GYPE TRIM10 GFI1B SLC4A1 GYPA
Column: jciinsight-5-140380-s227.xlsx-Supp_Table_5-Unnamed_30
Caption: Supplemental Tables 1-22

Genes (11): PF4 GP1BA SLC35D3 GP5 LY6G6D MMRN1 PEAR1 PF4V1 GP9 PPBP GP6
Column: jciinsight-5-140380-s227.xlsx-Supp_Table_5-Unnamed_31
Caption: Supplemental Tables 1-22

Genes (276): TRIM25 IFIT1 STAT1 MT2A H3C6 RIGI MARCKS SNX20 ZC3HAV1 NEXN UBE2L6 NOD1 RTP4 MT1F RBCK1 LAP3 GALM SRGAP2 ACTA2 PARP9 SAMD9L PRKAG2 DYNLT1 RBM43 MOB3C GRAMD1B PARP10 ABCA1 CYSLTR1 LAMP3 STAC3 TRIM21 IFIT5 C2CD3 EIF2AK2 MT1E HERC6 HSH2D DTX3L SP100 HELZ2 PATL1 USP18 PARP11 TAP2 ZBP1 TREX1 KLHDC7B UNC93B1 TRIM5 EPSTI1 PARP12 APOBEC3A FANCA APOL1 SP140 ETV7 MAD2L1BP C2 SPATA13 TCN2 BTN3A1 GBP2 IFI27 BUD31 PKD2 RNF185 IFI6 MASTL TNFAIP3 ANKRD22 RNF213 TNFAIP6 CMC2 PARP14 RSAD2 LGALS9B DHX58 NFKBIB XAF1 NTNG2 NMI SHISA5 LHFPL2 HLA-F SPTLC2 BARD1 CMTR1 H2BC17 PIK3AP1 IFI44L RNASE2 C3AR1 RNF31 CEACAM1 STAT2 IFITM1 LGALS9C IER2 ARK2N HIRA HLA-G FRMD3 WDFY1 PNPT1 IFI16 BTN2A2 BATF2 DRAP1 CCR1 C1GALT1 SAT1 H3C4 TYMP IFIT3 RUBCN PSME1 CASP10 OAS3 GTPBP1 TIMM10 ELF4 OGFR PHACTR2 DDX60L LYSMD2 ANKFY1 MICA SAMD9 FAM111A TRIM38 TM9SF1 TNFSF10 SLC27A3 GBP4 JUP UBA7 IRF7 DHRS9 RBBP8 TRIM56 PSMB9 TMEM62 C11orf68 CHMP5 ACOT9 FMR1 CD2AP IFI44 MED28 PSME2 ZNFX1 FANCL CSRNP1 OAS2 CARD16 IFIH1 CASP1 CDK17 SERPING1 TRAFD1 CES1 PML FBXO6 TMEM268 OR52K2 TRIM14 GBP5 TMOD2 GTPBP2 AIM2 C4orf33 NT5C3A GORASP1 ASH2L H4C4 OAS1 TASL TMEM60 ISG20 MYD88 IL1RN IRF9 MOV10 GBP3 GCH1 ZCCHC2 CAPG PRKD2 SESTD1 MX2 GNG5 BST2 ISG15 LGALS3BP CCRL2 OASL FAM8A1 TAP1 BRCA1 NLRC5 TADA3 CD274 IFIT2 PHF11 PCK2 ZNF684 GRIPAP1 SHFL SERTAD1 TRANK1 APOL6 TIFA SRGAP2C CNP NUB1 XRN1 TOR1A REC8 TMEM140 GBP1 NAPA CMPK2 TDRD7 ADAR PDE9A ACO1 IFI27L2 USP25 APOL2 TMEM123 ARSB GPD2 TNFSF13B SLFN12 HERC5 BLZF1 GCNT2 PMAIP1 EPHB2 LY6E KIAA1958 MICB SIGLEC1 TOR1B OTOF OR52K1 RHBDF2 ZMAT5 IFI35 GSDMD RMI2 SP110 RAP2C CSF1 ZFYVE26 LMO2 GADD45B AMBRA1 TRIM22 DDAH2 PSME3IP1 PLSCR1 CCDC97 SPATS2L MX1 ABCG1 DDX60 TENT5A ZNF496 LGALS9 PRKCE PTP4A1 TRIM26 GNB4 PRR11
Column: jciinsight-5-140380-s227.xlsx-Supp_Table_8-ILL1_WGCNA_IFN_Module
Caption: Supplemental Tables 1-22

Genes (140): CD19 FKBP11 H2BC9 H2BC14 TCL1A CKS2 DNAJB11 TXNDC11 H2AC21 TPX2 TPD52 IGL H2AC4 ITM2C SPIB GMPPA MCM7 STMN1 OSBPL10 SEC61B H2AX PIM2 DERL3 MKI67 SLC16A1 FEN1 BCL7A NPIPB6 CEP128 SEC11C FCRLA CLPTM1L H2BC15 C11orf24 MCM5 SLC35F2 MYBL2 SLC7A1 PRDX4 NUSAP1 H3C11 MYO1D IRF4 NME1 APOBEC3B TMEM106C EBF1 CD79A JCHAIN BLK PCNA H4C9 RASGRP3 RRBP1 DCPS LRRC59 XBP1 CREB3L2 H4C6 JUN IDH2 DUSP5 H3C1 PAX5 PLK1 HJURP H3C8 ENTPD7 SETBP1 CHI3L2 FCRL5 CCNE1 CDCA7L SELENOI GNG7 SLC35D4 MZB1 PHGDH ELL2 MCM2 VPREB3 H2AC13 TNFRSF13B APOBEC3F MYDGF H2AC15 EZH2 TXNDC5 GLCCI1 ATAD2 H2AC11 SEL1L3 CD79B P2RX5 H2AC12 H2AC16 SYVN1 TCF4 HYOU1 COBLL1 TRAM2 PDIA4 UBE2J1 H2AC25 HLA-DOB POU2AF1 MCM4 H2BC5 BLNK STAP1 EAF2 PSAT1 RACGAP1 MANF HSP90B1 UAP1 CDC20 SLC1A4 H3C7 H2AC8 SLC39A7 KPNA2 TYMS CD72 SLC35B1 H1-5 PDIA6 H3C12 TIMELESS RRM2 NSD2 IFNLR1 TUBG1 SLC37A1 CD38 TLE1 SIGLEC6 H2AC14 TOP6BL H4C8
Column: jciinsight-5-140380-s227.xlsx-Supp_Table_8-ILL1_WGCNA_Plasma_Cell_Module
Caption: Supplemental Tables 1-22

Genes (801): MBP TMEM91 MEFV NOTCH1 TMEM71 MYO1F GLT1D1 RAB24 HAUS4 PGGHG DPEP2 KIF13A SLC26A8 CHST11 SIGLEC5 METRNL MED13L TFEB ARL11 LPAR2 G6PD GK3 GMIP CEP63 SVIL ULK1 FAM53C MAK THEMIS2 SIRPB1 CNTNAP3 PHLPP1 RRP12 ORAI2 IL17RA CPEB4 CD59 S100A12 JUNB PARVG CEACAM8 SLC44A2 KCNJ15 LOC101060341 TBKBP1 PADI4 LRRC4 DHRS12 RAB11FIP4 BCL6 KIAA0825 ZFP36 KRT23 ZNF117 COP1 ASPRV1 LILRB3 ST6GALNAC2 TSC22D3 CYTH4 WDR91 USP32 KDM4B TUBA1A TMTC1 BCL3 PTGS2 UBN1 AQP9 ZNF200 NUAK2 CD300LF MTARC1 QTGAL RNF166 CEBPB NFKBID BCORL1 MID1IP1 ICAM1 TMLHE TGFA HAL GPANK1 ABTB1 CEACAM4 PFKFB2 PLEKHM1 RGL4 AFF2 BTN2A1 C5AR1 ZBTB16 TRIM8 CEP19 MMP25 UNC119 UIMC1 PFKFB4 RNF149 ABHD16A MXD3 TAGLN2 FADD TLR6 NFKBIZ TNFRSF10C OLFM4 CEACAM6 GHRL STXBP2 TECPR2 XPO6 METTL22 PLPPR2 HTRA2 ALOX5 PHF12 SULT1A1 DOCK4 DGCR2 SLC39A1 SLC15A3 PPM1F RPGR ELL MPZL3 TARM1 TLR2 ARG1 FAM219A ST3GAL2 SEMA4B AOC3 ECHDC3 FAM177A1 YPEL5 IRS2 LSP1 APOBR DGAT2 S100A9 FTH1 CPQ PLB1 LOC728392 GK CYBC1 SNX11 IL6R PBX2 IFRD1 TMEM185B KLF5 CCNJL IMPA2 SLC24A4 STAT5B MTCH1 TOM1 MAPK3 FPR2 PLXNC1 KREMEN1 NLRP6 SEC14L1 MGAM2 MAN2A2 FCAR CEACAM3 KLHL21 ANXA3 PXN SIRPA VPS8 ABCA7 MAPK13 SLC9A8 CXCR2 SH2D3C KBTBD7 B3GNT5 SRPK1 KCTD21 ZFYVE1 ZNF18 TMEM120A WDFY3 VPS9D1 TMEM273 CR1 HPCAL1 PSTPIP1 IL18RAP CSNK1D CEBPD OTUD5 MPPE1 SUSD6 AFF1 FBXL13 TCIRG1 PPCDC KATNIP PPP1R3B CALML4 CAMP RNASE3 WDFY4 UNC13D TET3 ITGAX CREB5 ANKRD13D ZBTB37 SLCO3A1 FMNL1 NARF GABARAPL1 FOLR3 CSAD CLEC4E LTF SIK3 DAPK2 CYP4F3 CYTH2 MINDY1 BPI ALPL PGAP6 RAB5IF CXCL1 BRPF3 FCGR2A HYCC2 CKLF USB1 NBEAL2 TREM1 CTDSP1 FPR1 LRRK2 PHTF1 MSL1 PIK3CD CTRL LRG1 FCGRT AMPD3 NFAM1 CASC3 SLC31A2 WLS KMT2D PRR14 F2RL1 PIK3R5 MKNK1 SLC68A1 ADGRG3 PLEKHG3 PISD HK3 B4GALT5 CFLAR NCF4 HDAC4 ELANE TBXAS1 MANSC1 PCGF3 UBR2 RNF135 ENTPD1 CCPG1 ACTN1 RARA NDEL1 PLEKHO2 CD58 PGS1 IQSEC1 SIPA1L1 ATG7 SLC22A4 SLC9A1 CYSTM1 DHX34 HP MEGF9 PREX1 IP6K1 SH3BP5L TNFAIP2 GPR27 DHRSX ERICH1 PELI2 VDR CD82 GDPD3 ZNF687 ATP7A TMEM164 THOC5 SULT1B1 CAMK2G ARRDC1 ZFYVE27 CSF3R TP53I11 DYSF ERGIC1 MAP3K11 DEFA4 FAM174A CKAP4 DGAT1 ATP6V0B NADK PROK2 SLC12A9 NCF1 LRRK1 FLOT1 SPI1 AGTPBP1 GPR141 ACSL1 NOCT ADM FLCN VNN2 TSHZ3 MBOAT7 PRAM1 COMMD5 PIP4P2 FNIP1 KIF3C RNF40 KIAA0513 FLOT2 FCGR3B ALPK1 DGKG UPP1 P2RX1 CDC42 RBM47 PLK3 HCK TLR4 AVIL DNAAF11 CYP4F2 KLF7 PPP1R12B FFAR2 ARSG GALNT14 CSF2RB CD300A TST VMP1 CNOT3 LRCH4 SLC43A2 TALDO1 THBD ADGRE2 PSD4 PYGM TPCN2 TMEM272 EGLN1 MBD6 ICAM3 TRAPPC14 TCN1 ZYX IL18R1 GCA ANPEP KATNBL1 DPEP3 LTB4R TRIM34 EPAS1 H1-6 MTMR3 SLC16A3 ARHGEF40 FAR2 USP19 GALNS RASGRP4 RAB11FIP1 CDA EHD1 CPEB2 SLC37A3 ZSWIM8 DSC2 MPO IGF1R ADAM19 TK2 CSF2RA RAB3D ERV3-1 CHI3L1 RETN HIP1 NDE1 IKBIP VCPKMT PPP1R3D IL1RAP DEDD2 TLR1 TANC2 EEPD1 OSBPL2 PRR13 GRAMD1A MICAL1 BIN3 SNX18 TREML2 SIRT7 PFKFB3 ARID5A LILRA6 ATXN1 RRAGD RELL1 ST3GAL6 RALGAPA2 STARD10 ZNF333 VPS37B TNFRSF9 SLC6A6 MGRN1 FRAT2 PPIF NQO2 ARHGAP9 SAMD4B NOD2 PTK2B EHBP1L1 USP15 PRDM8 ZDHHC18 ZBTB34 PRMT2IP TET2 RALB HRH2 ADAM8 ZNF746 NABP1 CXCR1 GPSM3 S100P TPST1 SOCS3 HAPSTR1 SLC11A1 ABAT PACSIN2 TLR5 DOCK5 AP5B1 CASP5 SIRPB2 SLC9D1 APPL2 SH3BP2 NFIL3 LETM2 INPP5A MXD1 IL1R2 ZFAND3 ELAPOR1 CTDP1 SLPI LILRA5 NACC2 APMAP KDM6B ACVR1B SFXN5 RGL2 STK35 CMTM1 CYBRD1 DENND3 IRAG1 CSGALNACT1 ZBED11 TIRAP IGF2R PDLIM7 TSPAN2 SBNO2 PGLYRP1 DENND5A REM2 EBLN2 LOC400499 PLAGL1 ABHD5 HSPA6 NAMPT SSH2 PNPLA1 MSRB1 IRF2BPL NDST1 SWSAP1 CNTNAP3B TMCC3 CAPN3 KY BRI3 TACC3 PHF21A VNN1 MAST3 ABHD3 SOD2 CPNE2 SUOX NRBF2 NDUFB3 WRAP73 ORM1 RGS14 KCNJ2 CCDC71L DENND1A TLE3 LRFN1 RFLNB ZNF438 ITPRIP RELT DUSP1 YIPF3 TRPM6 MPZL1 ARAP3 DAAM2 CHST15 SHKBP1 CANT1 KIF21B MSRA FOSL2 DNAJC5 NLGN3 MCEMP1 CFAP92 SORL1 NIBAN1 ETS2 ATG16L2 TMCC1 PLXNA2 TYK2 PHC2 GATAD2A RAF1 OSCAR DEF8 MME TMEM184B LRWD1 INKA2 NEK6 FBRS CHPF2 SH2B2 SCARF1 SLC45A4 NLRP12 JDP2 GPR160 RASGEF1A CAMKK2 LRP10 MACIR MAML3 AMPD2 APBB3 KIAA0232 DOK3 KIF27 HCAR2 TNFSF14 PPP1R15A IL4R MS4A3 STX10 STK40 CCDC125 RERE CRISPLD2 UBE2D3 ASF1B PDZD8 ARAP1 MCTP2 IMPDH1 REPS2 HECA TSEN34 MMP9 TMCO6 TM6SF1 PELI1 HLX AGO4 KCNE1 ABHD4 GAS7 SLC36A1 SOS2 ZNF354A MMP8 HCAR3 PABPC1L PTAFR ITPK1 SLC25A44 ADGRE5 SLC8A1 LITAF ZNF586 STK16 TMUB2 GAB2 OXER1 MLLT1 CAMKK1 ATG2A SAP30 MGAM FRY ARID3A MARK2 RNF24 EPHB1 CEP295NL MAPK1 VSIG4 TRIB1 NPL BANP TMEM45B OAZ2 CYREN SLC12A6 TNFRSF1A RUBCNL CLCN4 SLC49A4 ANKS1A ACAA1 ARHGAP27 LCN2 AMN1 PYGL LIN7A RAB19 MAPK14 TMEM234 SLC19A1 MAP4K4 SMARCD3 GYG1 ZC3H3 S1PR4 BAZ2B PLCB2 IER3 ZNF467 TFE3 BASP1 LOC101926994 TTLL3 ZNF516 NHS TBC1D14 SLC40A1 C1RL ELF2 LIMK2 SRA1 CTBP2 C3orf62 GSN LTBR VASP CMTM2 FOS RAPGEF2 RTN3 CPPED1 SIPA1L2 SECTM1 NUMB ROPN1L BORCS8 ADGRE3 JAK3 HGS RFFL CD177 KIAA2013 BEST1 FNDC3B EPS15L1 KLHL2 RAB33B KIF1B FHIP1B ZNF552 MAEA ATP11A FES QPCT STRN4 ASPH NHSL2 RFX2 UBALD2 EXTL3 PLEKHM3 STXBP5 IL1R1 SAMD8 SIPA1 OSER1 ARHGAP26 SLC16A5 SIRPD CTSG ZFP36L1 DHRS13 UBXN2B ZNF608 HDAC5 RBM33 CAMTA2 GNB2 TMEM88 CDK5R1 LATS2 ZFYVE16 C7orf25 PADI2 XKR8 FUT7 GBA2 CA4 LRSAM1 ARRB2 PPM1M WWC3 SIGLEC9 SLC2A14 NINJ1 FRAT1 STX3 S100A11 CXCL16 DENND10 ABCC5 VSIR PPP4R1 MYADM CASS4 THBS3 SLC22A15 SLC22A1 LAMTOR4 IL1B ST3GAL4 STEAP4 MAML1 ECE1 MIDN DGLUCY C5AR2 ORAI3
Column: jciinsight-5-140380-s227.xlsx-Supp_Table_8-ILL1_WGCNA_LDGs
Caption: Supplemental Tables 1-22

Genes (534): SH3GLB1 CACUL1 SPOPL CYRIB NUDT16 LAMP2 CTBS CORO1C MAU2 LBR SDCBP POR ITM2B HEATR5A PLXDC2 MEF2A H3-5 PILRA TADA2B TLE4 GPAT3 CHMP2A ZBTB18 NIN DAPP1 TKT RESF1 MTMR10 TMED8 OSBPL8 PDK3 PCNX1 EIF4G3 TMEM165 STX7 SQOR ERN1 RGS2 ACOX1 RAB27A RASSF3 RNF19B PELO IRF2 KLHL8 ST8SIA4 SYK PJA2 AKAP10 S100A6 ATP11B H3-3B TANK RTF2 C2orf68 SNAP23 PHF20L1 ARL8A ATP6V1B2 LMO4 SNX27 TRIQK NAIP CLIC1 DUSP18 PANK2 TUBA1C CSNK1A1L DHRS7B SYNJ1 CREBRF RPS6KA1 IL13RA1 EIF4E3 ATF7 CCDC159 EVI2A DPY19L3 DNAJC3 CLEC2B CCSAP CHFR NPEPPS LYRM1 DIP2B PXK IFNAR1 RNF103 CD55 NIT1 SMCHD1 IRF1 BMAL1 ZNF33A LPGAT1 CLEC4D STARD3 CSGALNACT2 STRADA TMX4 NPTN AREL1 DRAM1 SLF1 HEBP2 RNF122 TDP2 VAV1 HMGB2 MAP3K3 ARHGAP25 CNIH4 TLR8 DYNC1LI1 MOSPD2 EFHD2 PICALM YIPF4 NUP50 ZNF486 RNF144B IFNGR2 SEMA4D EXOC6 NBN UPF1 STXBP3 STAT3 COQ10B HTATIP2 ZDHHC17 MARCHF7 HBP1 KLF6 SERPINA1 NUP98 SLC35E3 ZNF230 CLEC7A MLKL NFKBIA N4BP1 RNF141 CNEP1R1 MSRB2 APBB1IP PTPN12 SMAP2 IL10RB BLTP1 PLAUR RBPJ MCTP1 FAS ZNF641 ELOVL5 CARD6 PPP4R2 HSPA1A PPP1R12A BRWD3 APAF1 CDKL5 UGCG PAM GRK6 CHMP1B RNF111 CDS2 IVNS1ABP CCNG2 RIN3 SGK1 KBTBD2 NUP58 AKIRIN2 SLCO4C1 KIAA0319L E2F3 BOD1L1 MVP TBC1D1 RNASET2 CDK19 MAP3K2 CD46 GNAQ SDF2 BKGD CYRIA ATP6V0A1 MAP2K6 GALNT3 MAP3K20 PTPRE CRK TRIOBP CYB5R4 IRAG2 PRDM10 CD93 RNF145 IDI1 ACSS2 MAP3K8 ABHD2 RYBP SLC2A3 LIPN CNN2 ATXN7 RSPH3 PRKAR1A RBP7 MCU EP300 TMEM43 CHSY1 PTEN VRK3 ANKHD1-EIF4EBP3 DPYD TLK2 FKBP1A NCOA2 HSDL2 GMFG STK38L SELPLG IFNGR1 EPG5 APC RNF169 BCL2L11 F5 ZNF487 RHOB ITGA5 BCL2A1 SNX13 CCM2 SYTL3 CHP1 PPP1R18 ITPRID2 TRPC4AP CIRSR FAM120A SNX10 TIMP2 PRRG4 MBOAT1 TXN FAM168A JPT1 LRRC57 DYRK1A CBL MAP2K4 ERLIN1 FAM120AOS PDSS1 TMEM154 ACP3 LPCAT2 ARHGEF2 SEMA4A PLBD1 TP53INP1 RC3H1 DNAJB6 JMJD1C BLTP3B FHIP2A CELF2 SP1 KPNB1 PKNOX1 SKAP2 IDS STX4 AGTRAP TESK2 NFYC TBL1X TMEM260 FGR MCL1 SRPK2 ACSL4 WWP2 CDK14 ANO10 BAZ2A PNRC1 RNF130 KIDINS220 NCF2 RHOT1 WIPF1 CPD SLMAP HIPK3 USP4 LAMTOR5 S100A8 SRGN PRDM1 VAV3 CDC42EP3 CLEC4A RAP1GAP2 GCLM PIGX LIN37 RP2 LASP1 HSD17B11 DCP2 GET1 VAPA FBXL5 APH1B UBE4B FTL PLCG2 C6orf47 ALOX5AP RAB5A CREBBP LRRC25 DICER1 CHIC2 BAZ1A NOP10 FGD4 POLB DDX59 RBMS1 HACD4 MYLIP IFT20 FBXL20 FCGR2C RICTOR LYST LST1 ANKRD13A TPD52L2 LILRA2 NOTCH2 RNASEL OSGIN2 ZFAND6 JAML DHTKD1 USF1 DNAJB12 IGSF6 CDC42SE1 MAN1A1 RB1CC1 CASP4 PSTPIP2 ARL3 BTBD10 RIT1 FGD3 GMPR2 RIPK3 PKN2 ACAP2 TBC1D8 MTF1 IQGAP1 BID PLOD1 SIGLEC7 KDM5B KIAA0040 LMTK2 CTDSP2 RCOR1 F11R MPZL2 PPP2R5A ANTXR2 FBXO38 RAB32 ARRDC3 JARID2 ARHGAP24 ETV6 SAMSN1 BICD2 MYO9B HK2 PGM2 ZNF281 CMTM6 PAK1 MAPKAPK2 RHOQ DBNL DVL3 CALCOCO1 NT5C2 CHD7 PAN3 WIPF2 CCND3 PCYT1A RIPOR2 IRAK3 OGFRL1 GSK3B SERPINB1 WBP1L FKBP5 AHCTF1 UBE2R2 SGMS1 ZNF429 GBA1 RNF13 BACH1 WSB1 ERI1 TXNRD1 PIGB ATP8B4 SPAG9 NOL12 UBE2D1 HHEX ATF6 SULF2 RCBTB2 SCLT1 NLRC4 ZNF319 PRKCD LRRFIP2 PPFIA1 DHRS7 COQ2 SBF2 PGD FCGR2B SANBR GLRX ZNF592 RAB18 WAS STX11 DNTTIP1 PTPRJ DCAF15 NRDC MANBA RHOG KDM3B RASSF2 PGM1 GABARAP RBM23 AKNA ZBED1 RGS18 MNDA NFYA CARS2 TMPPE C1GALT1C1 IPMK TUT7 QKI LCOR RRM2B MAP3K5 C9orf72 BST1 GBE1 QTMAN STAT6 PLIN3 MKLN1 PARP8 KCNE3 H2AC6 INTS3 LPP CUX1 KCMF1 NEDD9 OAT ANXA11 UBE2W PPP3CA STYXL1 PHKA2 NCOA1 IFNAR2 ZNF267 STS H2BC12 SLC15A4 PECAM1 LMNB1 LAT2 RNF146 ARRDC4 TMEM127 SHOC2 FCGR1A ITGAM P2RY13 ARFIP1 NAB1 BBIP1 NSFL1C RAB31 LYN CCDC126 YIPF1 RILPL2 KDM2A ARHGEF11 OSBPL1A MED12 EVI2B SLA CWC25 SSH1
Column: jciinsight-5-140380-s227.xlsx-Supp_Table_8-ILL1_WGCNA_Granulocytes
Caption: Supplemental Tables 1-22

Genes (329): MAST4 PCED1B LDLRAP1 SFT2D3 EXOSC7 ARHGEF7 KIF22 BBS9 ALMS1 STN1 BCL11B PCNX2 NOG MPRIP AP1G2 TSTD1 DENND11 AP3M2 FHIT SATB1 HINFP KDM4C NELL2 DYNC2I1 TRAF5 ZNF69 AGFG2 NOSIP THOC3 NUP85 ABLIM1 RPL13 IL18BP RNF216 TSPYL2 MLLT6 MAL SGSH RNF121 WWOX CDC25B GCNT4 ZNF671 ACTR5 NIT2 HMBOX1 U2AF1L4 DELE1 SHISAL2A ZNF337 SRRM2 RASGRF2 MAGEH1 ZNF529 ZNF383 WDR59 ADARB1 ZNF160 DGCR8 ZNF506 ZNF549 SDR39U1 DIDO1 MTRFR ARHGEF1 ITFG2 HS3ST3B1 INPP4B PDE4DIP SFSWAP NBPF15 APBA2 ZBTB40 ZNF841 ZNF737 ZNF792 EVL NICN1 BRD9 ZBTB25 SLC11A2 LTO1 FNBP4 MAP4K1 ZNF266 DCAF4 RPL28 HNRNPH1 CBFA2T2 MSI2 ANKRD46 TCAF2 HNRNPDL RPS14 GPA33 ZNF236 SLC7A6 ZBED8L CAMK4 DIS3L2 RNF144A PARP15 SLC9B2 ZNF814 CEP68 FOXP1 ZNF790 UQCC1 SAFB2 ZNF138 RPL10A PABIR2 ZNF623 FARS2 HSBP1L1 PANK4 HSD17B7 ZNF142 MTERF4 ZNF827 TRABD2A TASP1 EPHX2 CLCN6 ZNF302 TYW1B ZNF83 TMEM63A SIRAL2 UPF3A TRAF1 AFF3 PTGR3 TCF7 ANK3 HPS4 ASXL1 MBLAC2 C15orf40 TTC12 PLXDC1 SRSF11 CPSF6 HERC1 DGKA ZNF875 RABL2B PIGL RAD51D SPCS2 TRPV2 METTL3 SLFN12L ACYP1 CLK2 EEIG1 PIK3IP1 XPA MOSMO ZNF609 PATJ CD6 TMC8 SH3YL1 ZNF708 TTC39B NUDCD3 ZNF548 CCR7 CAMK2N1 PLCG1 NOM1 SLC25A26 MICOS10 USP53 ARHGEF18 CD40LG ARMC10 RPSA2 FBXO48 SERGEF SLAIN1 CHD3 USP36 ZNF831 HABP4 SMYD3 GARRE1 POLR3E NMT2 RNF157 ZNF879 TTLL5 PRKCA SERINC5 RALGAPA1 NACA TRMT1 DCAKD PIK3C2B TRMT2B CTC1 TMEM168 OXNAD1 TMEM50B COPS7B MAVS EMG1 STAMBPL1 TNRC6C ABI2 ZNF550 ZBTB20 ZBTB5 GALT ZNF181 ITPR3 DOCK9 SCMH1 VSIG1 PIP4P1 ABCD2 C12orf57 MAP2K5 ZFP62 ASNS FAN1 ENOSF1 ZNF84 PRMT7 DET1 ZNF211 GPHRA RASAL3 RCAN3 TTC9 TBC1D4 PAN2 RPL32 PCSK7 ZNF256 ZNF544 SCML4 TMC6 ZNF154 MAN1C1 NR3C2 ZNF714 RGPD8 AK3 COQ10A TNPO2 RFT1 PLPP5 GPHRB ZNF786 CEP85L RPL6 RUNX1 KCTD7 SYNGAP1 TOM1L2 DDX31 UBASH3A CAMKMT DEPDC5 TCEA3 MMS19 BCS1L METTL17 WDR6 RRP8 RBM19 EEF1A1 CNNM3 EPHA4 OSGEP CYB5D1 SETMAR AFG2A KLF12 MDN1 TNFRSF25 KLHL42 ZNF589 DNMT3A SMG6 KLHL36 RASGRP2 IAH1 SLC35E2B PI4KA FBXW8 ZNF558 SRSF2 NBPF1 TRMT13 RHOH SMYD4 FOXO1 ZNF850 LRIG1 ZFP3 SRSF7 OFD1 ZNF250 MRNIP CYB561D1 TTC5 PMM2 ZCCHC14 LINS1 ENO2 ITPKB CDC14A ZNF800 PAQR8 PAGR1 TMEM116 LY9 DYNLT2B KRABD4 CERK AAK1 SRSF10 PBXIP1 ZNF26 KRI1 NDUFA10
Column: jciinsight-5-140380-s227.xlsx-Supp_Table_8-ILL1_T_Cells_CD40_LG
Caption: Supplemental Tables 1-22

Genes (576): POLE SELENOW CHCHD4 MIEF1 NOL4L HOXB2 ZNF32 PRAF2 CABIN1 PHRF1 ANKRD52 MRPS18A NAV1 TMEM204 BCAT2 TTLL1 AEN AMIGO1 ZBTB7A DYNLT3 PLD4 POLE3 SDF4 DUS1L FOXK2 NT5C3B EMC10 DAZAP1 MRPL43 PRR12 EHMT2 MAZ LLGL1 HSD17B10 NOC4L REXO4 FAM171A1 PHF19 TBL3 NAGPA EIF3B EXOSC6 TMEM203 THAP11 FKBP4 THAP4 RCC1 SMARCA4 PRMT6 MRPL40 POLR2M PEX16 TUT1 LIMD2 CHCHD10 IL32 SIPA1L3 BCL7B TMEM160 POLR3D PVRIG RPS24 HDHD3 INTS5 UNG PATZ1 SIT1 COQ8A ZDHHC4 CRY2 PDK2 ZNF511 PRAG1 NAXD NSMF NDUFS5 GPATCH3 PTPN23 RNF126 CENPO CNNM4 WDR46 CCDC107 ACSS1 BCR TMED3 CMTM8 USP20 MDC1 MPV17L2 RPS19BP1 SIL1 ZNF331 AIRIM AKR7A2 EEFSEC DHRS1 FOXP3 CRYL1 GEMIN4 MRPS34 SYNE3 CCDC71 CAD IL21R RPAP1 SINHCAF SPNS1 TRMT112 TRAP1 UNK TMEM238 TRIM35 SLC20A2 EEF2K DPH1 SGTA TSC2 AMMECR1 FBXL14 PES1 BRF2 BRPF1 TTC31 NAA38 GPAA1 PTPA RPTOR PGPEP1 UCP2 RNASEH2A SMAGP CXCR3 DALRD3 RPLP0 CBX6 SF3A2 PGAP3 INTS11 CSTPP1 PTPRCAP SCAMP4 TOMM40 AHCY SREBF2 SPMIP4 PEX14 WDR18 HIRIP3 RCE1 SIGIRR BCL9L ARL6IP4 BYSL EEF1B2 MIMS1 MTNAP1 SLC25A43 CXXC1 MEPCE DPP7 HINT2 POLR2L ZDHHC9 AAR2 UQCR11 PXMP4 SMG9 FDPS LRFN3 COQ4 UBL4A SNRPB BIN1 AFMID SLC12A7 MFGE8 SLC41A1 LAMTOR2 ZBTB9 URGCP TCOF1 EBP TRIM68 GIT1 SLC27A4 MRPS16 FASTKD4 MLYCD NELFE NABP2 ZNF436 CABLES2 TAF6 NISCH POMGNT1 PPARGC1B NSG1 PLGRKT YJU2 PDRG1 RUSF1 COMMD6 EIF2S2 ZC3H12D GTF3C5 NDUFA13 TGIF2 NDUFA11 ATP13A2 GMEB2 CLUH TMEM223 PSKH1 ZFP64 POLR2H RMDN3 CHERP ZNF526 SEPHS1 INCENP MAN1B1 FKBP2 PCBD1 HSPD1 UNC45A LONP1 PELP1 ORAI1 SRF NELFA PEMT SMPD1 TBCD PAIP1 RNF220 DPP9 TUFM MRTO4 RABAC1 RPP38 SRRT LRP8 MRPS33 PIAS4 HERC2 DYRK2 ZBTB3 LYSET POLR2I CNPY4 DDRGK1 GADD45GIP1 MINK1 EDC4 POLG GIMAP5 SBK1 UQCC2 AKAP1 MRPL2 PUF60 B3GALT6 PFKL SUN2 MRPL54 RNPS1 CCDC167 NELFB FMNL3 PRRC2A SRCAP ABHD14A ZNF672 TMEM94 TOP1MT SET TMEM42 EML2 DAG1 RPUSD4 KHSRP ZNRD2 SLC25A4 POLR1H DOLK H1-10 TSR3 DDB2 ZNF264 ASMTL UBQLN4 ZGPAT UCK2 COA4 C19orf12 TXNL4A RRP1 SMIM19 ABHD14B PDCD2 ZFP1 ARRDC2 DUSP2 AXIN2 LRATD2 MRPS2 ACD TNFAIP1 RANGAP1 ABTB3 ZC3H4 KEAP1 CUEDC2 ODF2 ZSCAN32 MRPL4 RING1 ADO DNAAF5 PHPT1 CTBP1 POP5 OPA3 PORCN SERPINF1 RPL29 ZNF57 FBXW5 PINX1 NDUFA7 SNU13 LFNG C8orf33 C1orf174 VARS1 MPLKIP CDK16 HAUS8 NDUFA3 GPR132 SLC35B2 BAG3 CSNK1G2 RANGRF DHX33 PEF1 NDUFS6 GOLGA3 EIF5A LETM1 TMEM39B PDCD5 HGH1 TOE1 NCOR2 LSM2 ENTPD6 PRICKLE3 CDK2AP2 BLOC1S3 URM1 YRDC IFFO2 ARPC5L PIAS3 TAF4 ZNF689 DHRS3 FDX1 STUB1 ARL2 RNF26 RIOX1 EEF1AKMT1 TEX264 TKFC MRPL11 GTF3C6 ACOX3 JMJD8 PLOD3 SYNGR2 ALKBH2 PIGP SARS2 PSMC3 THOC6 DNPEP MYBBP1A CLPP CDYL2 ELAC1 FAM174C CYC1 TRIM16 ZNF362 MAD2L2 SYS1 FLNB PLEKHB1 ABHD12 KCTD2 POLR3H ZBTB39 ALKBH6 ATXN2L DMAC1 RBM15B PPARD PLEC BTBD2 LZTR1 RPS6KB2 ZNF2 TMEM229B ZC3H7B UQCC4 ZNF304 TMTC4 CYP2U1 OTUD7B DLGAP4 FBXL12 ZMYM3 DPH2 NDUFB11 RRP7A ACOT2 CCNQ SLC5A6 PYCR2 RETSAT PFKP SURF2 BANF1 NFATC1 SLC39A14 MYO1C RAB33A RPL36 NUTF2 OTUB1 CIAPIN1 TRAPPC2L HAX1 TMEM250 RITA1 MTA1 MEN1 IPO4 ETFB TTLL12 LCMT2 ATP5ME HCFC1 PGP APRT NOC2L TBC1D13 FICD NDUFA8 IPPK SPINT2 RUVBL2 CIPC TBC1D10A BAP1 RAD9A MVB12A HMOX2 PTDSS2 GRAP RMND5B CMTR2 TIMM44 TMEM222 TMCO4 VPS51 TAB1 SELENOH MYG1 SEPTIN9 RBM10 MCAT PFDN2 NR1D1 RNASEH2C NDUFS8 SETD1A POLD2 TESK1 EMC6 DCXR PIEZO1 PMVK ELK1 PPP1R13B NSDHL CAMSAP1 USP27X SPOUT1 CD7 TRADD ACTR1B ARFIP2 DHCR7 YDJC WDR54 FAM89B DHX30 SYNJ2 FAM222B BAX PIP5K1C DNPH1 COASY RBM42 STK25 BRI3BP TIPE1 CD81 PEX26 RCN1 PKN1 SYMPK CIAO2B DDX54 AKT2 YIF1A BET1L ATP5F1D KCNN4 SNRNP25 SNAPC5 SF3B5 RNF113A UBXN1 PARP3 EEF2KMT ATP6V0E2 CPSF1 TSEN54 RCC1L IPO13 ANGEL1 LYPLA2 R3HCC1 NOL6 CCDC134 DOLPP1 THAP7 FOXK1 SSR4 ZC3H18 LSM4 GTF2H4 ID3 SPRYD3 ST6GALNAC6 KAT5 MRPL38 ATP5MC2 ATP10A FLAD1 LAT PITPNM1 ABHD15 ZNF263 EHMT1 RTL6 ATG101 NMRAL1 RPL7A CENPB HIVEP3
Column: jciinsight-5-140380-s227.xlsx-Supp_Table_8-ILL1_T_Cells_FOXP3
Caption: Supplemental Tables 1-22

Paper: PMC7455079 (part 4 of 7)
